Source: Rummagene, which extracts columns of genes from supplementary tables. Genes are given as human symbols even where the study used another organism, and not in the table's order.

Genes (7): CASP3 CYP1A2 GAPDH CYP2E1 CPS1 AIFM1 GSTO2
Column: bioengineering-05-00024.nxml--Gene_Symbol
Caption: elsewhere [20] using human-specific primers and probes (TaqMan Gene Expression Assay system, Life Technologies, **Table 3**)  Applied Biosystems TaqMan Gene Expression Assays®AIFM1CASP3CPS1CYP1A2CYP2E1GAPDHGSTO2

Paper: PMC5874890
